Paper: PMC11210263
Source: Rummagene, which extracts columns of genes from supplementary tables. Genes are given as human symbols even where the study used another organism, and not in the table's order.

Column: aging-16-205892-s002.pdf-0-NDUFAB1
Genes (37): COX10 ATP4A IDH3G COX15 ACAA1 ACSL4 NDUFB7 PFKP C1QBP ALDH18A1 NDUFB4 GCDH GPI NFATC4 MINPP1 HADHA ALDH3B1 MDH1 ACSBG1 CS NDUFB2 OXCT1 GCK OGDH LHPP NDUFS1 ACOX3 ALDH3A2 ATP12A DLD ACADVL AHR ACO2 IDH3B ACAT1 SDHA GAPDHS

Column: aging-16-205892-s002.pdf-0-ALDH3A1
Genes (37): CPT1A GAPDH ACO1 NDUFC1 ALDH6A1 ACADS PFKFB4 LIAS NDUFS7 ACAT2 NDUFA5 ALDH2 PPARGC1A NDUFA1 ALDH8A1 NDUFA10 ACADM ALDH5A1 HMGCL NDUFB3 ECHS1 ACSBG2 PDHX AKR1A1 PPAT ALDH1A2 PPARD EHHADH PFKFB2 POR PDC ACSL3 SDHB NDUFA8 COX7C DLST ACADL

Column: aging-16-205892-s002.pdf-0-COX7B
Genes (37): ADPGK SDHC NDUFB5 MDH2 ALDH4A1 DLAT PPA2 NDUFS2 NDUFB6 ALDH1A1 PFKL IDH1 NDUFS4 COX6C ALDH1L1 CYP2U1 ACLY ACSL6 COX5B NDUFB11 ALDH9A1 ALDH1B1 ACSL1 PPARG NDUFS6 PKLR HADHB ALDH7A1 ETFA PFKFB1 NDUFA9 ALDH3B2 PFKM CPT2 ACOX1 HADH NDUFA2

Column: aging-16-205892-s002.pdf-0-NDUFB8
Genes (37): COX11 ADH6 PAAF1 OXCT2 PC PDHB ACSL5 ACAA2 UQCRFS1 ACOX2 PPARA PPA1 PFKFB3 CYC1 BPGM NDUFV2 NDUFA6 ECI1 NDUFS3 ALDH1A3 COXFA4 CYP4A11 ECI2 ACADSB NDUFB1 NDUFV1 SDHD NDUFA3 ADH1C ATP4B ADH1A IDH3A HTT ADH1B NDUFA13 NDUFA7 COX5A

Column: aging-16-205892-s003.docx-0-MEtan
Genes (169): LMO7 EPB41L1 SLURP1 SPNS2 KRT24 ST6GALNAC1 KRT78 TMEM125 PRSS27 FMO2 C15orf62 ENDOU SASH1 MYO5B SMIM5 KRT4 SERPINB11 MAL EPHX3 HS3ST6 CYP4F12 CEACAM1 CEACAM5 PLEKHA7 OTOP3 ATP13A4 RASGRP1 CYP2C18 SPINK5 TTC39A LNX1 MAB21L3 TJP3 TP53I3 SERPINB3 OTOP2 NBEAL2 SH2D2A SH3BGRL2 DEGS2 UPK3B LIPH CRNN CXCL17 FABP12 PRSS3 CDH16 RRAD DHRS9 SLC6A14 SOWAHB EHF ABLIM1 CLIC3 RNF225 MUC20 BICDL2 LCN2 CAPN5 SYTL5 CES2 LYPD2 SLURP2 TTC9 CRYBG1 ATP6V1C2 RNF208 CYSRT1 SUSD4 SERPINB12 TMPRSS11A SACK1E PADI1 ADGRF1 MANSC1 CIMAP2 VSIG10L CAPN14 ALOX15B PDCD4 PSCA GCNT3 MACC1 MUC21 GCOM1 OCLN ARHGAP40 ARHGEF10L CXCR2 LRRC4 EPB41L4A IKZF2 SLC16A6 FAM3D MUC15 FUT3 TP53INP2 CEACAM7 RASAL1 CLDN4 CGN BNIPL B3GNT3 COXFA4L3 FA2H DUOX2 DAPL1 SERPINB4 LRG1 MUC4 KRT13 RIPK4 SCNN1A SPINK7 CSTA FAM3B N4BP3 ANKRD35 CYP3A5 NCCRP1 ATP10B IL36A SLC7A4 BBOX1 USH1G TMPRSS2 TMEM45B PPP1R3C POF1B LDHD HPGD IL27RA TMPRSS11F PAX9 BLNK TRNP1 TM7SF2 TMPRSS11B TMPRSS11E FOXA1 TPRG1 NDRG2 RAB11FIP1 FUT6 DBNDD1 SPAG17 DUOXA2 GGT6 MAB21L4 PRR15L ELF3 SPRR3 EMP1 ANXA9 PCP4L1 CEACAM6 CYP4B1 TCN1 STX19 ACP3 CLCA4 SERPINB13 PCDH1 TLR5 AGFG2 SCNN1B BSPRY SNX31 HOPX

Column: aging-16-205892-s003.docx-0-MEblue
Genes (169): ANGPTL2 LOXL1 DCBLD1 PLEKHG4B LUM ITGA11 EMILIN1 ADAM12 COL6A2 PXDN TSPAN2 MSC TNC PRSS23 COL27A1 VCAN COL1A2 MMP13 NR4A1 COL6A3 LOX EGR2 CTHRC1 SHISAL1 CDH13 AKAP12 ITGA5 TENM3 SLIT3 LTBP1 ASPN MFAP5 CHI3L1 RASD2 GPC6 F2RL2 FBLN2 VCAM1 FNDC1 MMP3 SERPINE1 CCN2 COL8A1 TNFAIP6 COL5A1 NID2 CAV1 SFRP4 FKBP10 FSTL3 LAMC2 PDPN TIMP2 EVA1A MYADM PGF CX3CL1 CCN1 PCOLCE POPDC3 SPON2 TGFBI EDIL3 PALM CCN4 DUSP6 SEMA3C OLFM2 DPYSL3 PKDCC MAN1A1 CPXM1 MXRA5 NNMT CST1 C1QTNF1 GPX7 GNAZ SULF1 ISLR COL1A1 LGALS1 C1QL1 S100P BCAT1 POPDC1 SULF2 ADAMTS2 SRPX COL3A1 C12orf75 INHBA THBS2 MMP11 AEBP1 ADAMTS12 OLFML2B FAP POSTN CDH11 CST2 GEM TSPAN18 PRRX1 CTSK PDLIM3 FERMT2 MFAP4 PEG10 CCDC8 AKT3 ALDH1L2 COL5A2 COL16A1 SPARC RGS16 KIAA1549L CSPG4 COL10A1 SEMA6D FBN1 LOXL2 RCN3 COL6A1 COL5A3 COL11A1 CACNA2D1 MN1 CREB3L1 SPOCK1 TIMP3 ZNF853 SERPINF1 GAS1 PMEPA1 GPR68 ROR2 APCDD1L TWIST2 DCN COL8A2 PLPP4 ZNF469 EDNRA SPP1 ITGA3 BASP1 ADAMTS15 SDC2 HTRA3 MMP1 GFPT2 LRRC17 EPDR1 COL12A1 MMP2 BGN CLMP SFRP2 SEMA3A ENO2 GXYLT2 MAP1B P3H3 FN1 STMN3 PCDH7 GREM1 LRRC15

Column: aging-16-205892-s003.docx-0-Unnamed_2
Genes (169): PRRX2 ZNF521 ANOS1 RARRES2 CHST10 MRGPRF APBA2 UCN2 EFEMP2 CHSY3 WNT2 RHOBTB1 SLC2A3 TPM1 SUGCT NEXN CORO6 NDN CCDC3 NR4A3 TMEM47 ATP8B2 LRP1 THY1 VIM C8orf88 TMEM119 RUNX2 F13A1 DCHS1 ECM2 CRMP1 MAPK8IP1 ADAMTS14 SHISA4 DDR2 TRPC1 NID1 S1PR3 PDGFRL CILP2 ADAM19 IL11 DOCK11 NPR2 LZTS1 SGCD PDGFRB FOXF1 ARHGAP29 NUAK1 RASSF8 TGFB2 CPE TGFBR2 CLIP3 PALM2AKAP2 FGF2 TNFRSF19 ACTN1 ADAMTS1 GASK1B MSRB3 HEPH ARMCX2 MICAL2 LIMCH1 FSTL1 COL4A1 THBS1 FHOD3 LIMA1 KIFC3 STC1 FIBIN COL18A1 CDK14 SYNDIG1 NRP2 MSX2 CCL11 TPM2 COLEC12 IGFBPL1 GLI3 CSF2 IL6 SYNPO TTLL7 MRC2 WNT5B TUBA1A IRS1 NLGN2 LAMB1 RHOBTB3 APLN HTRA1 GGT5 ISM1 FMOD FBLN1 HMCN1 MXRA8 GRP TOX2 CERCAM CALD1 RAB3IL1 ANTXR1 DACT1 DAB2 BHLHE41 GLT8D2 CLEC11A HOXB4 PKN1 CYP7B1 OLFML3 TWIST1 SLIT2 CMTM3 EMP3 GAS6 C1QTNF6 FLNA EBF4 MAP9 MAP1A JCAD DKK3 NTM LIFR HEG1 PLAU CD248 COMP DEPP1 LAMA4 PODN PDGFC PLXDC2 LAMP5 CCDC80 SLC16A2 FBXL7 COL14A1 SPEG ELMO1 APLNR LRP3 GUCY1B1 SCARF2 KIF26B CYBRD1 ADAMTS4 SPON1 CXCL12 SSC5D GUCY1A1 C11orf96 AMIGO2 BICC1 XYLT1 FILIP1L KANK2 TAFA5 LTBP2 ZFHX4

Column: aging-16-205892-s003.docx-0-Unnamed_3
Genes (169): MCAM ADAMTS7 MEDAG APBB1 SLC39A14 KANK4 SAMD4A FEZ1 PLEKHH2 C2CD4B TACC1 HAAO SCG5 FBLN5 LAMB2 SLC2A10 CRACD TNFRSF12A GPX8 CHST11 DNAJB4 FGFR1 SNAI1 ADGRA2 COL4A2 PODNL1 ENPEP NRP1 GJA5 GPR155 C3orf80 RGS4 COL15A1 NES KCNE4 BMP1 PMP22 GYG2 FGF1 PDZD4 LAMA2 L1CAM CAND2 CD200 PRKCA GLIS3 ALDH1B1 RCAN2 KDELR3 RTN4RL2 RETREG1 TGFB1I1 MXRA7 KCND2 LGI2 SUSD5 C20orf96 SMARCD3 KIRREL1 SSPN GADD45B CTSF HOXB2 NEDD9 DUSP10 GNB4 PLXNC1 GLIPR1 LRIG1 ACOT1 P4HA2 IL31RA SOCS2 MMP19 MFAP2 MTCL1 IQCN ANXA6 EML1 TMEM255A CRISPLD1 PRKD1 CRISPLD2 FMNL2 HEYL SYT11 HOXB3 MEIS3 HDAC9 SGCB ARHGAP28 LRRC32 CDC42EP3 GJC1 MARVELD1 ETV1 PTPRM PTPRG VSTM4 SELENOM FMO1 TIMP1 ITGA1 ZNF71 MET ESM1 EVC PRKG1 CYS1 SMIM22 CPQ TBX5 CAVIN1 SLC22A17 COPZ2 F2R FKBP7 ENC1 IFITM2 SPOCD1 RHOU PLPPR4 SNAI2 NEK6 PLEKHA4 FLRT2 MEGF6 TWSG1 SERPINH1 PHLDB1 KLF9 TMEM200A DLC1 SH3RF3 OMD CPA3 OLFML1 MATN3 CDYL2 KCNMB4 P4HA1 STON1 ITM2C HEY2 PDE3A ITGAV PTGER4 RAB23 GATA6 TTYH2 SMIM3 DPP4 CAVIN3 TSHZ3 IGFBP7 ADARB1 RAB31 PRR5L ITGB1 ZEB1 FMNL3 CHURC1 ITGA4 UACA BTNL9 CFAP263 CAV2 PDGFB TGFB3

Column: aging-16-205892-s003.docx-0-Unnamed_4
Genes (169): PDLIM7 GPER1 ARHGEF25 ZNF608 CHPF SLC6A2 CNN3 CLIP2 FAM110B BEND6 GLIS2 ZNF25 TRIO GALC SLC12A4 RFLNB ZNF423 CCDC74A STARD13 LHFPL6 GALNT15 SMTN CNTNAP1 P3H1 PLXND1 GLS HAS2 CYYR1 CDH2 PAPSS2 KDR FUT8 CSGALNACT1 LHFPL2 SH3PXD2B GLIS1 RNF144A TES TIE1 GPRC5B MMD PNMA1 FBLIM1 SALL4 AXIN2 P3H4 MPP2 STARD3NL PIEZO1 VWF MMP14 APP GPM6B PXN ARID5B PGM2L1 SGPP1 TNIK OSBPL7 GPSM1 FXYD6 REEP2 BMERB1 TLN2 SEC24D PCDH18 TNFSF4 ANO6 SPECC1 RUSC2 EGFL6 PBX3 MME COL7A1 ST3GAL2 KCTD12 DSE IGFBP4 SGCE ZFPM2 MRAS MSN KCNJ8 PDK3 PLPP3 RBMS3 MAGEH1 PRICKLE1 ARL4C CNRIP1 CAP2 ARHGEF17 BNC2 TRO ADRA2A LBH MORN4 CHSY1 TCF4 GNA12 CTSO PLXDC1 KLF10 AXL CHN1 PPFIBP1 PTP4A3 PRKACB ZNF221 CYRIA PKD2 PLPPR2 ANGPT1 ZCCHC24 MITF SOX18 BMP8A ACO1 CYP2U1 HSPG2 FOXF2 MICALL2 ARHGEF40 NOX4 SHC2 JAM3 COL24A1 PYROXD2 CFH CALCRL ITPKB C1QTNF3 RECK SVEP1 TMEM121 SMIM10 ARHGAP31 DCLK1 PCDH17 SLC4A3 CEMIP2 IL1R1 CEP112 FOXD3 ST6GALNAC5 SYDE1 COX7A1 ADAMTS5 DTX3 CD99L2 PAPLN CD302 SNCA LTBP3 DYNC2H1 TMEM204 VGLL3 SCUBE2 MAML2 LSAMP FHL2 LMCD1 INSR ID3 PDGFRA MPDZ NFATC4 WHRN FAM168A

Column: aging-16-205892-s003.docx-0-Unnamed_5
Genes (168): APLP1 SHROOM4 MAPRE2 JAZF1 FKBP9 ORAI2 TBC1D1 EEPD1 LRCH2 TSPAN11 COMTD1 NR2F2 RTN2 SLC2A13 BICD1 DYSF LIX1L CLIC4 LGR5 LZTS2 RTL5 LDLRAD4 PLEKHG1 EGFLAM TTC28 ANKH APBB2 CHST6 NAP1L3 SEMA3B PHYH ITGBL1 ULK2 DCLK2 FKBP14 ITGB5 PKIG MBNL2 GLRB PPP1R18 GADD45A ZNF319 SKIL FHL3 FLT1 CTF1 SLC22A4 PAM RNF122 TM4SF18 BTBD19 ZYX BMF ITGB3 GUCY1A2 HELB NECAB1 LURAP1 TDO2 RAB32 CD101 CALU ANTXR2 EOGT GJA4 WLS USB1 PRR16 SPSB1 ARL15 SCT BRSK1 TMEM263 TCEAL3 DIP2C SYNC ADAMTS9 ZBED1 SERP2 VPS13C MAP4 BCL6B SPATA20 ZNF792 ADGRF5 ZNF699 DPYSL2 CSGALNACT2 HOXB5 B3GNT9 MACF1 WWC2 MAP3K20 PALLD IKBIP STARD9 KIAA1755 PTGER3 RIN3 BPGM TTYH3 SPHK1 PROC NCALD MFGE8 RCAN1 BICDL1 HHIPL1 NTN4 PEAR1 TMEM25 SNX10 PCDH12 LRRN4CL RHOJ FNIP2 NPTN CIMAP1C PLAUR SAMD10 HSD11B1 NOTCH4 SCG2 FOXS1 PI15 ARMC9 TCEAL7 ZNF267 GALNT10 RIPOR3 LPCAT2 EFHD1 ZNF358 SPATA6 KCTD17 VASH1 DYRK2 CLEC5A NEDD4 CFL2 ZEB2 CSDC2 KLHL5 SPRY4 TAMALIN CCDC102A SYTL2 PLEKHO1 SESTD1 KCNIP3 IGDCC4 ADGRB2 ANXA5 HRH1 IFFO1 CTIF FGD5 APOLD1 PTGFRN MMP16 CALHM5 RFLNA PIP4P2 POGLUT2 UTRN TSPAN9 NHSL2 BACH2

Column: aging-16-205892-s003.docx-0-Unnamed_6
Genes (13): RAMP2 RAB30 TBXA2R ADAMTS10 RGL1 ENPP1 MAN2B1 NPTX2 PDE4D EIF5A2 TMEM231 PCDHB15 RAB8B

Column: aging-16-205892-s005.docx-0-Unnamed_0
Genes (396): ANKRD30B SLITRK1 EPHA10 CHDH PDIA2 SFRP1 SYNPO2L CCDC166 GLB1L3 ZNF716 GRK1 DNAH12 ZNF385C STX11 HYDIN NPPC ZFP42 C5AR2 MUC6 SPMIP8 RAB39A SECTM1 NUTM1 MEX3A PADI2 SCN3B PON1 CD3D DYDC2 KLK1 TAT TSPAN19 CYP3A43 ABCC2 IL19 ACSM3 ADRA1B MYO18B CHGA TRPC3 BIRC7 ADGB EVX1 ZNF695 ZNF66 OBP2B MSH4 PAH CHRM5 HCAR1 GJC3 INSM1 NTSR1 KIAA1210 RALYL FOXR1 TRIM71 ZNF682 ESRRB PRSS41 CRACR2B TMEM178B CAMK2B NSUN7 TNFSF18 HOATZ CELF3 DRC7 WNT6 LGI1 SLC7A2 GRB14 FBN3 FAM237B NMNAT2 C6orf52 FXYD4 TNFSF11 LAYN CXXC4 MYBPC1 HPN NPY5R CNGB1 CT55 FETUB FGG COL19A1 SLC23A3 SFTPA2 KCNV1 NKX2-1 ZNF99 GABRB2 HMX2 C6orf118 LCN8 RNF182 MORN3 MDGA2 DDX53 CHAT NPFFR2 DCC TBR1 ENTREP2 CENPS-CORT PSORS1C2 ODAPH ADCY8 ADAM22 MYBPH DLK1 SPDYC C1orf146 SIK1 CEL CACNA1D ZNF737 DNAH5 USH2A CABYR VIPR2 DAND5 LBX1 TUBA3E FCRLA SLC12A1 DCDC2 AR PCDHA10 SLC9C2 OR2H2 GOLGA6L7 HSD17B13 NRXN1 SATL1 HS3ST5 GRIA4 UBE2U DNAI3 RGS9BP CLDN5 FTCD SNCB PTPRT CRYAB PDE6A TEX35 MARCOL CPLX2 ZBBX SHISAL1 BRINP2 ACTL8 ZSCAN10 ARGFX ABCA4 ZC3H11D HHIPL2 EPHA8 TEX15 STXBP5L PAK3 THSD8 EVX2 SLC28A1 ARHGDIG ZIM3 RDH12 RLBP1 CA8 IRS4 SNTG1 DRD5 NTN3 ETNPPL KRT83 ONECUT2 ATP6V0D2 GRM3 STARD6 FAM186A CCDC169 KLHL4 ANKS1B PDE10A LORICRIN KIF25 PERCC1 TRIM50 SNCG ZNF90 LBHD2 PIGR UPK1A VSIG4 FOXN4 PIWIL2 PIWIL3 BEST2 TSGA10IP LRRD1 SEPTIN14 TENT5D ZNF541 GREP1 CARD11 C1QL1 FOXJ1 CCKBR EFNA2 TCHH KRT39 UGT3A1 VASH2 ANGPT4 SLC25A31 DMRT1 LCE1C CFAP65 TCF24 CDX1 HMX3 SCGB1A1 RPS6KA6 SIM1 PLEKHH1 SKIDA1 NWD1 ZNF626 CCL18 SPEM2 TFAP2B PCDHGB2 LCT LYNX1 ZNF726 GTSF1 TMEM170B PTPRD TENM1 PCSK4 ANKRD45 CDH4 ZNF486 GPD1 IL6 LRRC3B ACTL6B FABP4 WEE2 CYP2A7 ADH1C CPAMD8 SAMD13 RNF17 ZNF492 STRA6 CRACD RGL3 STMND1 SLC4A4 PPP1R1B L1TD1 APOA5 LHFPL3 WNK4 AIF1L MAB21L2 ZBTB8B ALPI PRSS37 LAMB4 SVOP SORCS2 SH3BGRL2 CCDC177 CHAD WDR87 CORO2B AARD ORM1 FRMPD2 PLG TDRD1 PRKAG3 CDH12 C1QA PPM1E ADRA2A CD209 ZNF98 SEMA5B PABPC4L TMEM45A TMEM235 ESPNL KLK2 TREH COL2A1 GABBR2 COL21A1 ACBD7 DACH1 SOST ADAM20 MPPED1 CYP4B1 LHX8 ANKLE1 BRDT PPP2R2B CCNB3 VWA2 MCHR2 CPS1 HCN4 TBC1D26 SYNE4 ISM2 OR51B5 MYBPC2 CCER2 NECAB2 SULT1E1 DCX CYRIA SLC10A5 RBM20 MEIG1 NR2E1 DIRAS2 TRPV5 ZNF738 CLXN ZNF208 F2 ITLN1 APOH TAS1R1 CCDC27 SLIT1 MAEL CPNE6 JAKMIP2 SP9 CLUL1 RFX4 WDR64 DNAJC5G COL20A1 HILPDA PNPLA1 CLDN3 PPP1R3C CLDN19 SYDE2 CLDN6 PVALB TEKT5 KIF1A PRDM9 PALM3 KRTAP3-1 TRIM54 CTCFL P2RX3 C5orf46 MUC22 GJA9 ACOT6 SCN2A MUC19 GOLGA8S TUBB2A NR5A1 UNC13A F13B ZNF676 TRIM72 CREG2 CH25H SYCP2L PLAAT4 REDIC1 FOXH1 NUP210L SYT13 IL17RB SPATA21 DPYSL5 CEACAM19 LSMEM2 AP3B2 COL9A1
